Paper: PMC5878886
Source: Rummagene, which extracts columns of genes from supplementary tables. Genes are given as human symbols even where the study used another organism, and not in the table's order.

Column: JIR2018-3982942.nxml--Gene
Caption: there was a group of 32 proteins only identified in the lysate TRIMEL (HS-conditioned) (**Table 3**)  Currently known functions of gene-proteins exclusively identified in HS-conditioned samples (TRIMEL)AHSGANAPC1ARID2ATAD3BCLTBCNIHDOCK3EEF1E1FLNCFUNDC2GK2HEXIM1(ii) 7SK snRNA; protein and snRNA bindingHIST2H2AA3/HIST2H2ACHSD17B8(ii) NADH and protein bindingINPPL1ISOC2KIFC1(ii) ATP bindingLTN1NSUN5OAS1(ii) ATP; double-stranded RNA and protein bindingPOLR1BPPP2R4(ii) ATP; protein, protein phosphatase 2A and receptor bindingRRP8(ii) RNA; methylated histone and protein bindingSIGMAR1SPATA5SREK1SYNGR1TMEM87ATRMT112(ii) Protein bindingUAP1XPO6
Genes (30): UAP1 ISOC2 HEXIM1 POLR1B ATAD3B RRP8 TRMT112 HSD17B8 SYNGR1 AHSG PTPA CNIH1 FLNC KIFC1 LTN1 GK2 XPO6 CLTB FUNDC2 ANAPC1 SIGMAR1 SREK1 ARID2 INPPL1 NSUN5 EEF1E1 DOCK3 OAS1 TMEM87A AFG2A
